Source: Rummagene, which extracts columns of genes from supplementary tables. Genes are given as human symbols even where the study used another organism, and not in the table's order.

Genes (222): ACAP1, ADAR, AHNAK, AKNA, ANXA1, ANXA2, APOBEC3C, APOBEC3G, AQP3, AREG, AZI2, B2M, BCL2A1, BIRC3, BLNK, BST2, BTK, CACYBP, CALM1, CASP1, CASP4, CBLB, CCL5, CCR5, CCR7, CD27, CD3D, CD3E, CD3G, CD4, CD40, CD40LG, CD48, CD63, CD72, CD74, CD79A, CD79B, CD8A, CD8B, CIITA, CLEC7A, CTLA4, CTSB, CTSD, CTSH, CTSS, CXCL13, CXCR3, CXCR4, CXCR6, CYBB, DDX60L, DHX58, DUSP1, EGR1, EIF2AK2, F2R, FABP5, FASLG, FCER1G, FCGR2A, FCGR2B, FCGR3A, FCGRT, FGR, FOS, FYN, GBP2, GMFG, GNLY, GRN, GSTP1, GZMB, GZMM, HAVCR2, HCST, HERC5, HFE, HLA-A, HLA-C, HLA-DMA, HLA-DMB, HLA-DPA1, HLA-DPB1, HLA-DQA1, HLA-DQB1, HLA-DRA, HLA-DRB1, HLA-DRB5, HMGN2, HSP90AA1, HSP90AB1, HSPA1A, HSPA1B, HSPA6, HSPA8, HSPD1, ICAM1, ICAM2, ICOS, IFI16, IFI27, IFI30, IFI6, IFIH1, IFIT1, IFIT2, IFIT3, IFIT5, IFITM1, IFITM2, IFITM3, IFNG, IFNGR1, IFNGR2, IFRD1, IL2RB, IL2RG, IL32, IL6ST, IL7R, IRF2, IRF7, IRF8, IRF9, ISG15, ISG20, ITGB2, ITK, JMJD6, JUN, KIR2DL4, KIR3DL2, KLRC1, KLRC2, KLRC3, KLRC4, KLRD1, KLRK1, LAIR1, LAT, LCK, LCP2, LGALS1, LGALS3, LGALS9, LST1, LTB, LYZ, MOV10, MX1, MX2, MYD88, NAMPT, NFKBIA, NLRC5, NR3C1, NR4A1, NR4A2, OAS1, OAS2, OAS3, OASL, PDCD1, PIK3R1, PLAUR, PLSCR1, PMAIP1, PRDX1, PRF1, PSMB8, PSME1, PSME2, PSTPIP1, PTGER4, PTPN6, RAC2, RASGEF1B, RBCK1, REL, RGS2, RIGI, RORA, RSAD2, S100A10, S100A11, S1PR1, SH2D1A, SLAMF6, SLAMF7, STAT1, STAT2, STAT4, STING1, TAP1, TCF4, TMSB10, TNF, TNFAIP3, TNFRSF18, TNFRSF25, TNFRSF4, TNFRSF9, TNFSF10, TNFSF13B, TNFSF9, TNIP3, TRAF5, TRAFD1, TRIM14, TRIM21, TRIM22, TRIM25, TSC22D3, TYMP, TYROBP, UCP2, VCAM1, XCL2, ZAP70, ZBP1
Column: Table_2.xlsx-Sheet1-Table_S2_CD8_T_cell-associated_immune_genes
Caption: DEGs of CD8+ T cells and immune genes were intersected to obtain CDIGs ( **Table S2**)  Click here for additional data file

Genes (664): ABCA2, ABI3, ACAP1, ACP5, ACTB, ACTN4, ACTR3, ADAM28, ADAR, ADGRE5, ADGRG1, AFAP1L2, AGTRAP, AHNAK, AHSA1, AIF1, AKNA, ALOX5, ALOX5AP, ANXA1, ANXA2, ANXA5, AOAH, APLP2, APMAP, APOBEC3C, APOBEC3G, APOL2, AQP3, AREG, ARHGAP9, ARHGEF1, ARHGEF3, ARL4A, ARPC2, ARPC5L, ASAH1, ASB2, ATP2B1, ATP5MC3, ATP6V0B, ATP6V1F, ATXN1, AZI2, B2M, BATF, BCL11A, BCL2A1, BCL6, BICDL1, BIRC3, BLNK, BPGM, BST2, BTG1, BTG2, BTK, C12orf75, C1GALT1, C1orf162, CACYBP, CADM1, CALM1, CALM3, CAMK4, CAPG, CAPN2, CASP1, CASP4, CBLB, CCL5, CCND3, CCNH, CCR5, CCR7, CCT4, CD160, CD164, CD2, CD200R1, CD27, CD2BP2, CD38, CD3D, CD3E, CD3G, CD4, CD40, CD40LG, CD44, CD48, CD5, CD55, CD6, CD63, CD68, CD72, CD74, CD79A, CD79B, CD83, CD84, CD8A, CD8B, CD96, CDC42SE2, CDKN1A, CEMIP2, CHD1, CHMP5, CHORDC1, CHST12, CIITA, CLEC2B, CLEC2D, CLEC7A, CLIC1, CLK1, CMC1, CMPK2, CNN2, CNP, COPE, COPZ1, CORO1A, CORO1C, COTL1, COX5A, COX8A, CREM, CRTAM, CRTAP, CST3, CST7, CTLA4, CTSB, CTSD, CTSH, CTSS, CTSW, CXCL13, CXCR3, CXCR4, CXCR6, CYB561A3, CYBB, CYBC1, DAPK2, DDX60, DDX60L, DENND2D, DGKA, DGLUCY, DHRS3, DHX58, DNAJA1, DNAJA4, DNAJB1, DNAJB6, DOK2, DRAP1, DTX3L, DUSP1, DUSP2, DUSP4, DYNLT1, EEF1A1, EEF1B2, EEF1G, EEIG1, EGR1, EIF1, EIF2AK2, EIF3L, EIF4A3, EIF5, EML4, ENO1, ENTPD1, EPSTI1, ETV1, ETV7, EVL, EXOSC9, EZR, F2R, FABP5, FASLG, FBXO6, FCER1G, FCGR2A, FCGR2B, FCGR3A, FCGRT, FCRL3, FCRL6, FGD2, FGR, FKBP1A, FOS, FOSB, FOXP1, FTH1, FTL, FXYD5, FYB1, FYN, GABARAP, GABARAPL1, GALM, GAPDH, GBP1, GBP2, GBP3, GBP4, GBP5, GEM, GGA2, GIMAP2, GIMAP4, GIMAP5, GIMAP6, GIMAP7, GK, GLA, GLUL, GMFG, GNAS, GNG5, GNLY, GPR171, GPR183, GPX1, GPX4, GRN, GSDMD, GSN, GSTK1, GSTP1, GTF3C1, GYG1, GZMA, GZMB, GZMH, GZMK, GZMM, H4C3, HAPLN3, HAVCR2, HCST, HELZ2, HERC5, HERC6, HFE, HLA-A, HLA-C, HLA-DMA, HLA-DMB, HLA-DPA1, HLA-DPB1, HLA-DQA1, HLA-DQB1, HLA-DRA, HLA-DRB1, HLA-DRB5, HM13, HMGN2, HOPX, HSH2D, HSP90AA1, HSP90AB1, HSPA1A, HSPA1B, HSPA6, HSPA8, HSPB1, HSPD1, HSPE1, HSPH1, ICAM1, ICAM2, ICOS, ID2, ID3, IDH2, IER3, IFI16, IFI27, IFI30, IFI35, IFI44, IFI44L, IFI6, IFIH1, IFIT1, IFIT2, IFIT3, IFIT5, IFITM1, IFITM2, IFITM3, IFNG, IFNGR1, IFNGR2, IFRD1, IGFLR1, IKZF3, IL2RB, IL2RG, IL32, IL6ST, IL7R, INPP4B, IRF2, IRF7, IRF8, IRF9, ISG15, ISG20, ITGA1, ITGAE, ITGB2, ITGB7, ITK, ITM2A, JAKMIP1, JAML, JMJD6, JUN, JUNB, KIR2DL4, KIR3DL2, KLRB1, KLRC1, KLRC2, KLRC3, KLRC4, KLRC4-KLRK1, KLRD1, KLRG1, KLRK1, L3HYPDH, LAG3, LAIR1, LAMP3, LAP3, LAPTM5, LAT, LAT2, LAYN, LBH, LCK, LCP2, LEF1, LEPROTL1, LGALS1, LGALS3, LGALS9, LILRB4, LIME1, LITAF, LMNA, LPIN2, LSM2, LSP1, LST1, LTB, LY6E, LYST, LYZ, MAP4K1, MCM5, MCTP2, MEF2C, MGAT4A, MORF4L2, MOV10, MPG, MPZL3, MRPL10, MS4A1, MS4A6A, MT-ATP6, MT-ATP8, MT-CO3, MT-CYB, MT-ND1, MT-ND2, MT-ND3, MT-ND4, MT-ND4L, MT-ND5, MT1E, MT1X, MT2A, MVP, MX1, MX2, MYADM, MYD88, MYL12A, MYL6, MYO7A, MZB1, N4BP1, NAB1, NABP1, NAGK, NAMPT, NAPA, NCF1, NELL2, NFKBIA, NFKBID, NHERF1, NINJ1, NKG7, NLRC5, NMI, NOP10, NPC2, NR3C1, NR4A1, NR4A2, NT5C3A, NUB1, NUDT5, OAS1, OAS2, OAS3, OASL, ODF2L, PABPC1, PAM, PAPOLA, PARK7, PARP10, PARP12, PARP14, PARP8, PARP9, PATL2, PAXX, PCLAF, PCNA, PDCD1, PDCD4, PER1, PFKP, PGAM1, PHF11, PIK3R1, PILRB, PIM1, PIP4K2A, PKM, PLAAT3, PLAAT4, PLAC8, PLAUR, PLIN2, PLK3, PLSCR1, PMAIP1, PNPT1, PON2, PPIB, PPM1K, PPP1R15A, PPP2R2B, PPP2R5C, PRDM1, PRDX1, PRDX3, PRDX5, PRF1, PRKCH, PRSS23, PSAP, PSMA2, PSMA5, PSMB10, PSMB8, PSMB9, PSME1, PSME2, PSTPIP1, PTGER4, PTPN22, PTPN6, PTPN7, PTPRCAP, PVRIG, PYHIN1, RAB1B, RAB27A, RABAC1, RAC2, RASGEF1B, RASSF1, RBCK1, RBPJ, REL, RGCC, RGPD5, RGS1, RGS2, RGS3, RIGI, RIPOR1, RNASE6, RNASET2, RNF166, RNF19A, RNF213, RORA, RPL3, RPL34, RPL4, RPL5, RPL7, RPL9, RPLP0, RPS27A, RPS3, RPS3A, RPS5, RPS8, RSAD2, RTP4, RUBCNL, S100A10, S100A11, S1PR1, SAMD3, SAMD9, SAMD9L, SAMSN1, SARAF, SASH3, SAT1, SCML4, SDCBP, SELL, SERPINB1, SGK1, SH2D1A, SHFL, SHISA5, SIRPG, SIT1, SLA, SLA2, SLAMF6, SLAMF7, SLC27A2, SLC2A3, SLC38A5, SLFN5, SMIM14, SNAP47, SNRPE, SNX2, SOD2, SP100, SP110, SP140, SPATA13, SPATS2L, SPINT2, SPOCK2, SRI, SRP14, SRRT, SRSF2, SRSF7, STAT1, STAT2, STAT4, STING1, STIP1, STMN1, STOM, SUB1, SURF4, SUSD3, SYNGR2, SYPL1, SYTL3, TAGLN2, TAP1, TBC1D10C, TBCD, TC2N, TCF4, TCF7, TCP1, TGFBI, THEMIS2, TIGIT, TIMD4, TIMP1, TINF2, TMEM123, TMEM140, TMSB10, TMX1, TNF, TNFAIP3, TNFAIP8, TNFRSF18, TNFRSF25, TNFRSF4, TNFRSF9, TNFSF10, TNFSF13B, TNFSF9, TNIP3, TOB1, TPI1, TPST2, TRAF5, TRAFD1, TRANK1, TREX1, TRIM14, TRIM21, TRIM22, TRIM25, TSC22D1, TSC22D3, TSEN54, TSPAN3, TSPYL2, TUBA1A, TUBA1B, TUBA4A, TUBB, TUBB4B, TYMP, TYROBP, UBA7, UBB, UBC, UBE2F, UBE2L6, UCP2, USP18, UTRN, VAMP5, VCAM1, WARS1, XAF1, XCL2, XRN1, YPEL5, ZAP70, ZBP1, ZEB2, ZFAND2A, ZFP36, ZFP36L2, ZNF331, ZNF683
Column: Table_1.xlsx-Sheet1-Table_S1_Differential_genes_in_CD8_T_cells_from_TISCH_SKCM_GSE120575
Caption: The 708 differentially expressed genes (DEGs) in CD8+ T cells in SKCM ( **Table S1**)  Click here for additional data file

Paper: PMC9633226
